Source: Rummagene, which extracts columns of genes from supplementary tables. Genes are given as human symbols even where the study used another organism, and not in the table's order.

Genes (218): ACER2, ADAM23, CASP8, CCT6B, AURKA, CD99, ABCC8, COPG1, AKR1B10, BBS9, CLCN7, ATXN7L2, ADAMTS5, CDK13, CLINT1, CDH24, CHD3, CBX4, CRKL, ASH2L, CHD6, BAX, ANKRD27, ASTN1, CAPRIN1, BMPR1B, COL4A6, ALK, ATP8B2, ALX4, ANK2, CARS1, AR, APAF1, ANKRD28, AK5, BRCA1, BRSK2, ABCB7, ANO2, AGMAT, CCDC159, ABCA10, ABL2, ADD2, CGN, C19orf38, BCL2, BRWD3, BSG, ARFRP1, COL16A1, ATM, ACOT11, CSN3, AGTPBP1, CDK4, ADAMTS16, CISD3, CELA2B, BLOC1S1, CSMD3, CCND2, CBFB, BMAL1, AP1B1, CECR2, CD1E, ALG5, CPSF3, TIGAR, LSMEM1, CATSPER2, COL4A5, CARS2, BRD3, C1orf35, CCND1, CADM2, AQP12A, ADAM33, FIRRM, APC, ADAMTS19, COL5A3, ARHGAP35, APMAP, ABCA8, CHEK2, AP1G2, KASH5, CASQ2, ABL1, CPA1, CNOT4, CRYBG3, C1QA, CD300LF, ATR, CNTN5, BCR, AMOT, CHEK1, CNTN4, CDKN2B, BCAS1, C1S, CASP8AP2, EMSY, CRTAM, APPL2, CDK11A, CDH1, CNTN1, COPA, CNKSR2, ACP3, ATG9B, CACNA1A, AKT3, ANKRD30A, AKT1, COL5A2, CD9, CACNA1D, SPOUT1, BCL2L11, NOL4L, ATXN2, CSMD1, CDK14, ATP10D, CDH18, ARFGAP1, AHCTF1, BRD4, BTNL3, CHD4, COL1A1, CBL, ATP2C1, GOLM2, ALDH2, ARHGEF1, CHI3L1, ATP10B, ACTL6B, AXL, BTK, CCDC17, ADAMTS20, ACE, ACSS3, ACSM5, ALDH1A3, ARAF, COASY, CNTNAP3B, ADAMTS12, COL19A1, AURKB, ARHGAP40, CCND3, CDS1, CDKN2A, ATP12A, BRCA2, ANKRD30B, ATAD2B, BCAS2, CATIP, C9orf43, COL25A1, CLEC16A, CRTAP, ACSL1, CD274, ARHGEF7, ASXL2, APLP2, BAP1, ATP6V0A2, AKT2, CAMKK1, CDKN1A, CNGB3, CCNE1, BRD2, AKR1C1, ABCF2, CDK8, CEACAM20, COL6A5, COL9A1, CDK18, BTRC, CSF1R, BRF1, CNTNAP5, CDK12, CDK6, ADAMTSL1, BRAF, CACNA1E, CD5L, COL14A1, CDH26, COL6A6, COL5A1, ANKRD13D, ARPC4-TTLL3, CCT3, CPSF6, AP3B1, ANKRD36B, CDKN1B, CDK19, CNOT3
Column: 12885_2019_5668_MOESM1_ESM.doc-0-Additional_file_1_Table_S1_List_of_target_region_genes
Caption: Carlsbad, CA, USA. The size distribution of the cfDNA was assessed using an Agilent 2**1**  Table S1. List of target region genes. (DOC 380 kb) (DOC 379 kb)

Genes (198): ESR1, FMNL3, GPAT2, DIAPH1, ENPP2, HLA-DRB5, FRMD4A, FLNC, ETV6, HGF, HRAS, DDX3X, DDB1, EZH2, GNA11, DRGX, DNTTIP1, GABRD, FBXW7, DPP10, GFRAL, GALNT14, FAM86B1, DOCK11, HPS3, HLA-DRB1, CTNNB1, EXOC7, EFCAB7, EXOC4, EXTL3, FLT3LG, ADGRA3, HNF4A, HAP1, ADGRD1, GATA3, DUOX1, EIF4H, EIF1AX, ELL3, FAM114A2, FGFR2, GLYR1, GPS2, FCGR3A, DHCR24, EGFR, EIF2B5, HDAC6, DNMT3A, CTCF, F9, GKN2, EPHB1, EIF4ENIF1, FDCSP, FBN2, FNIP2, FUNDC1, CSNK1E, EDN1, CSPP1, EPB41L4B, EPHA5, FAM177B, DZANK1, ERG, FMN2, EPB41L2, CTNNA2, EIF3E, CYP2A13, HSPA12B, GRIA3, DKC1, FLCN, GLB1L3, FANCC, ERCC1, EIF3I, HDAC4, CYP4A11, DCLK2, DMXL2, FRG2B, FGFR4, COL26A1, GNPTAB, FLOT2, FAN1, ERBB4, FGFR1, DNAH10, CYRIA, FLT4, CYTH4, FATE1, GOLGA4, HECW2, DGKK, HOMER2, HPS4, FSD2, H3C2, FOXA1, DHX9, DYSF, FOXJ2, MICU3, MROH2B, GINS4, DMXL1, FCGR2A, FAM131B, GAB3, GUCY1A1, CTSF, GRIK2, FUBP1, FASTK, FLT3, FLT1, ELAVL3, FAT1, DPP4, HMCN1, EYA4, GPATCH2, DDR1, CYRIB, HECTD4, HECW1, EPS8L3, DDX24, EXOC6, EXOC5, HAAO, ADGRD2, ERBB3, GNAQ, CTIF, GAD2, GIPR, ECHDC1, AGO2, FOXL2, FRMPD2, EPHA3, DOT1L, FAM3A, FRMPD4, FRG1, FAM13C, FNDC4, HDAC1, FAM135B, DOCK3, GAB2, EFCAB6, F8, DEPDC4, CYP3A4, GUCY2C, EFCAB5, DMD, HAUS5, ENTPD6, LARGE2, DNAH5, FGFR3, ESD, GNAS, HID1, GMDS, DNAJC11, DDR2, HCN1, ETNK2, BRINP3, EEF1A1, ERBB2, DLST, DHDDS, EPHA2, GALNT13, EFNA5, ARHGAP45, FSHR, GIGYF1, DNAH9, FCGR2B, FOLH1, DCST1, DNAJC9, FAH, ADGRG5, HAUS6
Column: 12885_2019_5668_MOESM1_ESM.doc-0-Additional_file_1_Table_S1_List_of_target_region_genes_1
Caption: Carlsbad, CA, USA. The size distribution of the cfDNA was assessed using an Agilent 2**1**  Table S1. List of target region genes. (DOC 380 kb) (DOC 379 kb)

Genes (199): MSH2, NAT10, KRT2, KRAS, NT5C3B, NFE2L2, KRTAP5-5, KTN1, MAPK3, NCKAP1, LUC7L2, MID1, MTR, KIF1B, ITM2A, MAST1, MLH3, KMT2C, MYLK2, INHBA, IL1RAPL1, KIF5B, LRRFIP2, MORC1, KLHL1, CEMIP, LCT, MAPRE3, ITGA8, MYH2, MCL1, ELP1, NCF2, MDGA2, LGALS13, KIF13A, MYOM1, MAP2K1, MEFV, JAK2, KDR, MITF, MYH4, NLRP4, MRPL24, INPP4B, NTM, LMBR1L, LETM1, IL7R, MUS81, KIF26B, LRBA, NUP205, IMPG1, NBPF1, IKBKE, LRRD1, NTRK1, MYH15, NUDCD2, IGSF9, MDM2, MYO3A, MYH8, RUBCN, NTRK3, KEAP1, MAP4K1, KDM6A, INPP5J, NLGN3, MSH6, MUC5B, NOTCH4, MRPL1, IBSP, LRP1B, ITIH1, ITGA9, MS4A1, MLH1, MBTPS2, MSI1, NRAS, LILRB3, MCOLN2, JAK1, NCOR2, IFT172, MAP2, KIAA0319, LMAN1L, KRT9, MET, KCNAB2, NEK5, MYD88, MAGI1, MAP2K2, ITPKB, LRP2, TMEM131L, NCOR1, CARMIL3, MLPH, KLHL14, LUZP4, NF1, IL27RA, NOTCH3, MIER2, LIPN, NF2, KIR3DL3, KCNQ2, MPL, KDM4A, L3MBTL1, MAN2A1, MED23, NELL1, IDH2, MSH3, MGAM, NOS1, MTTP, LRRC7, MRPS18B, KMT2B, JAK3, ITLN2, KCNH6, METTL14, DRC11, MYC, LILRB4, IGF1R, LRP4, NAV3, IRS2, NBPF10, LRRC72, MYH9, LCTL, NOTCH2, NOTCH1, NLRC3, LTBP1, NMI, MAPKAPK3, TMEM94, IL11RA, NIPBL, ADGRL3, KIFC1, MYL5, ITFG2, IL13RA2, MED12, MICALL1, MTOR, MTM1, KIFAP3, LCN10, NACAD, CRACDL, LARP1, MTA2, NARF, KLK1, KIT, MBIP, MYL6, NOS2, NRXN1, LRSAM1, METTL5, MAPK1, MAEL, MDM4, MDN1, MORN1, MAP2K4, MCF2L2, IDH1, KIR2DL3, MYBPC2, MYB, HYDIN, ITPR1, KIAA1191, MYCBP2, HSPD1, NRXN2, NOP2, MAP3K1, LPCAT4, LRRC2
Column: 12885_2019_5668_MOESM1_ESM.doc-0-Additional_file_1_Table_S1_List_of_target_region_genes_2
Caption: Carlsbad, CA, USA. The size distribution of the cfDNA was assessed using an Agilent 2**1**  Table S1. List of target region genes. (DOC 380 kb) (DOC 379 kb)

Genes (197): PCYT1A, SLC17A8, RPS6KA1, PTBP3, RALBP1, RB1, RYR3, SAMD8, SAGE1, REG1B, COP1, PDRG1, PKD1L2, PIK3CB, PRKAG3, SETD2, PPA1, POLDIP2, RPS6KB1, PYHIN1, SF3B1, PRKAA1, RPL36A, PRKX, PDE4DIP, RERE, PDE2A, SGIP1, PPFIBP2, PTGES3L-AARSD1, RBM6, SLC25A30, PPP4R4, SEC24B, NXF1, PIK3R2, ROS1, POLRMT, SCN3A, PTGS2, SIK3, POM121L12, PREX2, HACD3, SEH1L, PTCH1, PEX6, RASEF, PDE1C, QRICH2, OSBPL10, PLCZ1, OR5L2, RELN, ROCK1, PDILT, OR4A15, SEC14L4, PALB2, OR2T4, PDCD6, PRKN, PHACTR3, REC8, PARP4, OTOA, OBP2B, PHYH, PCLO, SLC17A6, SETD1B, SEMA6A, PTPRD, PMS2, PLCB4, PCNX2, SGCZ, SLC13A3, NWD1, PRKACA, SLC26A3, SGK1, PSG2, SELP, RNF215, PPIL2, POTEG, PSMB5, PACS2, SDK2, OTOGL, PDGFRA, RPS5, RARB, RNF43, RHOA, PPDPF, PGAP1, PRRX1, SH2D3A, SIM1, RPTOR, PTEN, SIDT2, PSIP1, SCN7A, RBMX, PLXNA1, PCNT, RRP7A, PKHD1, PIP5K1C, PRKDC, OVCH1, PSG5, PIK3CA, PKLR, PIK3R1, SH3PXD2A, SLC25A1, PPEF1, SF1, PLK2, OBI1, PTCD3, RARA, PLAC8, POLR3B, RPUSD4, PTPN11, POLE, PHF20L1, PTCH2, PLOD3, PIWIL1, SERPINA7, SAFB2, SF3B6, RUNDC3A, OBP2A, PABPC4, PAGE1, RFX3, PDGFRB, RAF1, PRUNE1, SHISA4, PCSK5, RAB1B, NUP210, NUTM1, SCN10A, PQBP1, RET, PDIA5, PPP1R17, SIM2, PDK1, OR6F1, POLR2J, OR4C6, SAG, RICTOR, SI, RHEB, PTPRM, SCN9A, RUNX1, PCK2, PI4KB, PLEC, PIP4K2C, PSMC4, PSMC6, PTPRA, RREB1, OCA2, RYR2, PAEP, RAB6A, RPL22, PSMB1, PREB, RAPGEF2, POLR3GL, PRKCD, SF3B3, P4HB, RAC2, SH3BGR, SGPL1, RAB3GAP2, PSTPIP1, PRSS1, PMS1, PTPN13, RCC1
Column: 12885_2019_5668_MOESM1_ESM.doc-0-Additional_file_1_Table_S1_List_of_target_region_genes_3
Caption: Carlsbad, CA, USA. The size distribution of the cfDNA was assessed using an Agilent 2**1**  Table S1. List of target region genes. (DOC 380 kb) (DOC 379 kb)

Genes (197): ZNF414, VPS33B, WDR72, SPATA13, USP12, TUBGCP5, ZNF350, TFDP1, UNC13A, TPH2, ZC3H13, TMEM132D, TBC1D21, TMEM120B, SLC35B2, TAF1B, VSIG4, SULT1A4, SUPT6H, USP39, USP45, TUBGCP4, SORCS3, TLL1, TP53BP1, SSH2, TBX3, TGDS, ZNF705B, TIMM44, TRIP11, SLCO5A1, TRMT112, TNS3, TYK2, STAG2, SSBP3, TJP3, SLC5A1, WDTC1, TNNT1, TSLIG1, TEK, ZAP70, STX3, TPMT, TESC, TARBP1, TSR2, STAT3, ZFR, ZNF143, U2AF2, THEM5, ZMYM4, TSPAN12, TMEM87A, WDR62, TRPC5, SYNJ2, TRIM51, TNFSF4, TBX15, TUBA3C, TCF20, THOC1, CFAP251, TNFAIP6, SMO, THBS2, ST18, TPTE, ZNF385A, TYRP1, TBC1D5, TMEM247, VIT, SPPL3, VPS13A, TBC1D3, UCK2, SPRED1, TNR, ZNF512B, TEX35, SYK, TMPRSS2, UBASH3A, SLC2A2, VHL, TMX3, SLC30A5, UNC13D, TGM2, SLC35B4, TSC1, TSKS, SLC4A10, WDR44, TMC2, TCF4, UCHL3, TNN, STAT6, THSD7B, SPPL2A, VAV1, UBE2Q1, SLC6A5, SLC38A12, SUPT5H, TGM5, TLE1, XPO5, USP48, ZNF705G, ZNF804B, TRIM58, SNTG1, THSD7A, STK31, WSCD2, STK11, TSGA10, TSC2, SLC8A1, SPAG16, TIMD4, SYNE1, U2AF1, ZNF614, SYNE2, WAS, ZNF687, TBX22, XPO1, SLC4A4, SLC38A5, SPINT1, TTN, SYCP2L, ZSWIM8, ZFC3H1, ST6GALNAC1, TMEM80, TBP, SMARCA4, SPART, XBP1, STAT1, UNC5D, TRIML1, TAF6, TRIO, TTF2, SMARCB1, TMTC4, SRC, CFAP44, ZNF541, USP34, STAT4, VEZF1, SLC43A1, TRIM33, ZC3H7B, TMED8, UGT8, TIMP3, UBE4B, WASL, XPO4, TMEM145, SLC45A1, TOP1, TP53, UMOD, TPCN1, TCP11, TBC1D1, TBL1X, STK11IP, ULK3, WLS, WWP2, TRUB1, ZNF711, VILL, SRRT, TERT, SLC38A4, ZNF563, VEGFA, SMTN, SPTA1, XRCC1, ZDHHC11
Column: 12885_2019_5668_MOESM1_ESM.doc-0-Additional_file_1_Table_S1_List_of_target_region_genes_4
Caption: Carlsbad, CA, USA. The size distribution of the cfDNA was assessed using an Agilent 2**1**  Table S1. List of target region genes. (DOC 380 kb) (DOC 379 kb)

Genes (81): ZNF217, TP53, MTOR, KIT, FOXA1, PDGFRB, GATA2, IRS2, TBX3, GATA3, FLT3, AURKA, NR3C1, TOP1, TOP2A, TAF1, ALK, AR, KMT2C, ERBB4, BCOR, CDK12, PTEN, THOC1, CAMK2G, NFE2L2, SF3B1, KMT2A, IDH1, ROS1, MED12, NTRK1, NF1, DNMT1, WT1, KDM5C, SUFU, BRD3, ESR1, INPP4B, EZH2, NOTCH1, ABL1, CCNE1, TERT, EIF4A2, VHL, AXL, EPHB6, RNASEL, CDH23, SRC, ELAC2, EP300, MLH3, LYN, CEBPA, TET2, COL5A1, MAP3K1, EPHA3, ZRSR2, FGFR1, PIK3CA, PRKCB, ZNF703, HCLS1, BRAF, CHD2, NOTCH4, SUZ12, SMARCA4, EPHA5, MYC, CREBBP, FLT1, EGFR, KLF4, APC, MSH3, ERBB2
Column: 12885_2019_5668_MOESM2_ESM.doc-0-Additional_file_2_Table_S2_Somatic_mutations_identified_in_16_patients_1
Caption: point mutations, were detected in the ctDNA of all 16 patients (100%) (Additional file **2**)  Table S2. Somatic mutations identified in 16 patients. (DOC 279 kb)

Paper: PMC6515626
